Paper: PMC11039351
Source: Rummagene, which extracts columns of genes from supplementary tables. Genes are given as human symbols even where the study used another organism, and not in the table's order.

Column: mmc1.pdf-5-Genes
Genes (5): ADIPOQ CASP3 HPRT1 MLKL RIPK3
